Source: Rummagene, which extracts columns of genes from supplementary tables. Genes are given as human symbols even where the study used another organism, and not in the table's order.

Genes (10): ATP5PF, F12, F7, F3, F9, F2, F5, F8, F11, F10
Column: v1.xml-Table_4-Function

Paper: PMC13566959
